Paper: PMC11046918 (part 2 of 4)
Source: Rummagene, which extracts columns of genes from supplementary tables. Genes are given as human symbols even where the study used another organism, and not in the table's order.

Column: 12967_2024_5211_MOESM4_ESM.xlsx-F_HT1080_FUS-DDIT3_regulated-Table_S2_Regulated_genes_between_scaffold-cultured_and_monolayer-cultured_cells
Genes (2282): A4GALT, AAMDC, AASS, ABCB8, ABHD13, ABHD17C, ABHD3, ABITRAM, ACAA1, ACAD9, ACADS, ACAP2, ACAT2, ACBD6, ACLY, ACO2, ACP2, ACSL1, ACSL3, ACSS2, ACTB, ACTN1, ACTN2, ACTR1A, ACTR5, ACVR2B, ACYP2, ADAM12, ADAM28, ADAM9, ADAMTS18, ADAMTSL4, ADAR, ADCY3, ADD2, ADGRD1, ADGRG6, ADGRL1, ADGRL2, ADSL, ADTRP, AFAP1L1, AFDN, AFG2B, AFG3L2, AGAP2, AGGF1, AGO1, AGPAT5, AGPS, AHCY, AHI1, AIF1L, AIFM1, AJM1, AK3, AK6, AK9, AKAP12, AKAP8, AKAP8L, AKIRIN1, AKIRIN2, AKR1B1, AKR7A2, ALDH1B1, ALDH1L1, ALDOC, ALG1, ALG12, ALG14, ALG2, ALKBH5, ALKBH6, ALPK2, ALPL, AMBRA1, AMD1, AMIGO2, AMN1, AMPD3, AMPH, AMT, AMY2B, ANAPC1, ANAPC11, ANG, ANK1, ANK2, ANKFY1, ANKH, ANKRD1, ANKRD12, ANKRD37, ANKS3, ANLN, ANP32E, ANXA1, ANXA6, AP1B1, AP1M2, AP1S2, AP1S3, AP2A1, AP2B1, AP3M2, AP5S1, APBA3, APBB3, APLF, APOBEC3B, APP, ARFGAP2, ARFGEF3, ARHGAP1, ARHGAP11A, ARHGAP18, ARHGAP19, ARHGAP21, ARHGAP29, ARHGAP31, ARHGAP32, ARHGAP35, ARHGAP36, ARHGAP45, ARHGAP5, ARHGAP9, ARHGDIB, ARHGEF12, ARHGEF28, ARHGEF39, ARHGEF6, ARID2, ARL2BP, ARL4C, ARL5A, ARLN, ARMC10, ARMC5, ARMC6, ARMC7, ARPC1A, ARPC4, ARPC5L, ARRB1, ARRDC3, ARRDC4, ASCC3, ASF1B, ASL, ASPM, ASPNAT, ASRGL1, ATAD2, ATF4, ATF5, ATG14, ATG4A, ATP1A1, ATP23, ATP2B1, ATP5F1D, ATP6V0D1, ATP6V0D2, ATP6V0E2, ATP6V1A, ATP8B2, ATP8B3, ATXN2, AUH, AUNIP, AURKA, AURKB, AVL9, AXL, B3GALNT2, B3GNT2, B4GALT7, BACE2, BAD, BAK1, BAMBI, BARD1, BCAR3, BCKDHA, BCL2L11, BCL7A, BEX5, BGN, BHLHE40, BICC1, BICD1, BIRC5, BLM, BLMH, BMI1, BMP2, BMP6, BMPR1B, BNIP3, BNIP3L, BOD1, BORA, BORCS8, BRAP, BRCA1, BRCA2, BRD10, BRI3BP, BRIP1, BRS3, BST2, BTAF1, BTBD2, BTBD3, BTG1, BTG3, BTN3A2, BUB1, BUB1B, BZW2, C11orf65, C12orf75, C12orf76, C15orf61, C17orf58, C17orf67, C18orf32, C1GALT1, C1QBP, C1QTNF12, C1QTNF9, C1orf198, C1orf21, C21orf58, C2CD2, C2CD3, C3, C4orf46, C5orf24, C6orf120, C6orf141, C6orf62, C9orf72, CA12, CA13, CA9, CAD, CALB2, CALR, CAMTA1, CAPN2, CAPN5, CAPN7, CAPRIN1, CAPRIN2, CARD19, CARS2, CASP14, CAST, CBS, CBX5, CC2D1B, CCDC106, CCDC107, CCDC112, CCDC136, CCDC148, CCDC149, CCDC150, CCDC180, CCDC191, CCDC30, CCDC50, CCDC57, CCDC77, CCDC85B, CCDC88A, CCDC91, CCL20, CCN1, CCN3, CCNA2, CCNB1, CCNB2, CCND2, CCND3, CCNF, CCNG2, CCNK, CCP110, CCR10, CCRL2, CCSER2, CD109, CD163L1, CD300A, CD47, CD55, CD58, CD7, CD83, CDC20, CDC25C, CDC42EP1, CDC45, CDC6, CDC7, CDCA2, CDCA3, CDCA5, CDCA8, CDCP1, CDH2, CDH3, CDIP1, CDK1, CDK17, CDK2, CDK5RAP2, CDKN2D, CDKN3, CEBPG, CEMIP2, CENPA, CENPE, CENPF, CENPH, CENPI, CENPM, CENPN, CENPO, CENPU, CENPW, CEP128, CEP131, CEP72, CES3, CFAP263, CFAP300, CFAP36, CFAP96, CGB8, CGN, CGNL1, CHAC1, CHAC2, CHAF1A, CHAF1B, CHAMP1, CHD2, CHEK1, CHERP, CHI3L1, CHIC2, CHMP3, CHMP6, CHMP7, CHPF, CHPF2, CHPT1, CHRFAM7A, CHST3, CIART, CIB1, CIC, CILK1, CIP2A, CIT, CKAP2, CKAP2L, CKB, CKS1B, CLASP1, CLASRP, CLCN4, CLDN4, CLEC11A, CLEC16A, CLEC2B, CLGN, CLK1, CLK4, CLMB, CLMP, CLN6, CLPTM1, CLSPN, CLTA, CLU, CLUH, CLYBL, CMAS, CMKLR2, CMPK2, CMTM1, CMTM7, CNIH3, CNN2, CNNM1, CNOT12, CNOT3, CNOT8, CNOT9, CNPPD1, CNTROB, COA5, COBLL1, COL11A2, COL12A1, COL22A1, COL6A1, COL6A2, COLGALT1, COMMD3, COMMD4, COMMD6, COMMD7, COMMD9, COP1, COPRS, COQ10A, COQ2, CORO1A, CORO1B, CORO7, COTL1, COX16, COXFA4L3, CPA4, CPAP, CPD, CPEB2, CPED1, CPOX, CREB3L4, CREBZF, CREG1, CREG2, CRELD2, CRIP2, CRKL, CROCC, CRTAP, CRTC3, CRY1, CRY2, CRYL1, CRYZL1, CSF1R, CSGALNACT2, CSNK1G2, CSNK1G3, CSNK2A2, CST3, CSTF2T, CTBS, CTDSPL, CTNNA2, CTPS1, CTSB, CTSF, CTSL, CTSO, CTSV, CUL4A, CXCL8, CXCR4, CYC1, CYFIP2, CYP4F2, CYSTM1, DAP, DAPK3, DARS1, DBF4B, DCBLD2, DCLK1, DCP2, DCTN1, DDAH1, DDAH2, DDHD1, DDHD2, DDIAS, DDIT4, DDR1, DDR2, DDRGK1, DDX23, DDX39A, DDX54, DEDD2, DENND2A, DENND2B, DEPDC1, DEPDC1B, DEPP1, DET1, DGKA, DGKG, DGKI, DGKZ, DHCR24, DHFR, DHFR2, DHRS11, DHRS2, DHRSX, DHX34, DHX38, DHX8, DHX9, DIAPH3, DIXDC1, DKK1, DKK3, DLG3, DLG5, DLGAP5, DLK2, DLL3, DMWD, DNA2, DNAAF2, DNAH1, DNAH14, DNAJB11, DNAJB12, DNAJB9, DNAJC1, DNAJC11, DNAJC14, DNAJC22, DNAJC3, DNAL4, DNER, DNMT1, DNTTIP1, DOCK11, DOCK6, DOCK7, DOCK9, DOHH, DOK4, DOLPP1, DPH1, DPP7, DPY30, DPYD, DRAM1, DRAM2, DRAP1, DRC9, DRP2, DSCC1, DTL, DTNB, DTX3, DTYMK, DUSP1, DUSP22, DUSP28, DUSP4, DUSP7, DVL2, DYNC2I1, DYNC2LI1, DYNLL2, DYNLT2, DYRK1A, DYRK3, DYSF, E2F2, E4F1, EBI3, EBP, EBPL, ECI1, ECT2, EDN1, EEF1AKMT1, EEF2, EEFSEC, EEIG2, EFCAB14, EFEMP1, EFHD2, EFNB1, EGLN1, EGLN3, EIF2AK4, EIF3C, EIF3J, EIF4A1, EIF4A3, EIF4EBP2, EIF5A2, EIPR1, ELAPOR1, ELAVL1, ELL2, ELOA, ELOVL2, ELOVL6, EMC10, EMC6, EMC8, EMP2, ENKUR, ENO2, ENOX1, ENPP1, ENSA, EPAS1, EPB41, EPC1, EPHB2, EPHX4, ERCC6L, ERF, ERI1, ERI2, ERO1A, ERRFI1, ERV3-1, ESCO2, ESM1, ESPL1, ETS1, ETS2, EVA1A, EXD3, EXO1, EXOSC6, EXPH5, EXTL3, F2RL1, F3, FA2H, FADD, FAM111A, FAM111B, FAM120C, FAM162A, FAM174A, FAM174C, FAM220A, FAM234B, FAM3C, FAM50A, FAM53C, FAM76B, FAM81A, FANCB, FANCD2, FANCG, FANCI, FANCM, FARP2, FARS2, FASTK, FAT3, FAXDC2, FBL, FBRS, FBXO11, FBXO4, FBXO44, FBXO5, FBXW11, FCGRT, FCRLB, FDPS, FDX1, FEM1C, FEN1, FGD1, FH, FHIP1B, FHL1, FIGNL1, FIRRM, FIS1, FKBP10, FKBP4, FKBP5, FLG, FLNC, FLT1, FMNL2, FNBP4, FOCAD, FOS, FOSL1, FOXJ3, FOXM1, FOXR2, FPGS, FRA10AC1, FRMD4B, FRMD8, FST, FSTL1, FSTL3, FTH1, FUBP3, FUCA2, FUOM, FZD10, G3BP1, GABBR1, GADD45A, GADD45B, GADD45GIP1, GALNT11, GALNT12, GALNT4, GALNT7, GAMT, GATAD2A, GATB, GBE1, GBF1, GCDH, GCFC2, GCG, GCLC, GCLM, GCN1, GCNT3, GDAP1, GDI1, GDPD5, GEM, GEMIN4, GEN1, GGNBP2, GGT1, GID4, GINS1, GINS2, GINS3, GINS4, GLA, GLIS3, GLRX, GLRX5, GLUD1, GMCL1, GMDS, GMNN, GNB2, GNL3L, GNPTG, GOLGA5, GOLGA8A, GOLGA8B, GOLPH3, GORASP1, GOT1, GPC6, GPD2, GPNMB, GPR162, GPR176, GPR39, GPRC5A, GPRC5B, GPRC5C, GPSM3, GPX3, GPX8, GRAMD1C, GRAMD2B, GRAMD4, GRINA, GRPR, GSTCD, GSTO1, GSTT2B, GSTZ1, GTF3A, GTF3C1, GTPBP1, GTSE1, GUCD1, GUK1, H1-10, H2AC6, H2AJ, H2AZ1, H2BC11, H2BC12, HAGH, HAGHL, HAPLN3, HAS2, HAS3, HAUS5, HAUS8, HCLS1, HDAC1, HDAC11, HDAC4, HDAC9, HDHD5, HDLBP, HEBP1, HEBP2, HECTD3, HELLS, HES1, HEXB, HEXD, HEXIM1, HFE, HGSNAT, HHEX, HHIP, HILPDA, HINT2, HINT3, HIP1, HIPK1, HIPK2, HIRIP3, HJURP, HK2, HLA-B, HLA-E, HMG20B, HMGA1, HMGB1, HMGB2, HMGB3, HMGCL, HMGCR, HMGCS1, HMGN2, HMGN5, HMMR, HMOX1, HNRNPA2B1, HNRNPLL, HNRNPM, HOMER1, HOMER3, HOOK2, HOXA9, HOXB2, HOXB4, HOXC9, HOXD11, HPCAL1, HROB, HSD11B1L, HSD17B10, HSD17B4, HSF1, HSPA1A, HSPA1B, HSPA4L, HSPA6, HTR7, HYLS1, IARS1, ICMT, ID2, IDE, IER2, IFFO1, IFIH1, IFITM1, IFITM10, IFNAR2, IFNGR2, IFT25, IFT27, IFT80, IGF1R, IGF2BP1, IGFBP4, IGFBP7, IGFL3, IGFN1, IGIP, IGSF9, IKBKE, IL17RA, IL1B, IL1RAP, IL1RAPL1, IL1RN, IL2RB, IL36B, IL36G, IL36RN, IL4I1, IL6R, IL7R, ILF2, ILKAP, IMPACT, INCENP, INF2, ING2, INHBE, INPP4B, INPP5B, INPP5E, INPP5F, INSC, INSIG1, INSIG2, INSYN2B, INTS9, IPO9, IQCH, IQGAP3, IRF2BP1, IRF2BPL, IRGQ, ISCA2, ISG20, ISOC2, ITGA11, ITGA5, ITGB1BP2, ITM2B, ITM2C, ITPA, ITPR1, ITSN2, IVD, JAK1, JAK2, JAM3, JARID2, JPT1, JUN, JUNB, KALRN, KATNB1, KBTBD6, KBTBD7, KCNMA1, KCTD13, KCTD6, KDELR2, KDELR3, KDM3A, KDM4A, KDM5D, KDM7A, KDM8, KDSR, KHDC4, KIAA0232, KIAA0586, KIAA1755, KIAA2013, KIF11, KIF13A, KIF14, KIF15, KIF16B, KIF18A, KIF18B, KIF20A, KIF22, KIF23, KIF24, KIF26B, KIF2C, KIF4A, KIFBP, KIFC1, KIRREL1, KIT, KLC1, KLC2, KLF11, KLF12, KLF5, KLF7, KLF9, KLHDC10, KLHDC2, KLHL18, KLHL21, KLHL5, KMT2E, KMT5A, KMT5B, KNL1, KNSTRN, KNTC1, KPNA2, KPNA6, KRCC1, KRT10, KRT14, KRT15, KRT17, KRT18, KRT7, KRT79, KRT8, KRT80, KRT81, KRT83, KRT86, KRTAP19-1, L3MBTL2, LAIR2, LAMA3, LAMTOR5, LARP1, LARP4B, LARS2, LAS1L, LASP1, LAT2, LAYN, LBH, LBR, LCA5L, LCMT2, LCP1, LCTL, LDAF1, LDLR, LENG8, LETM1, LGALS3, LHFPL2, LHX4, LIG1, LIG3, LIMD1, LIMK2, LIN54, LIPT1, LMNB2, LMO7, LOX, LOXL3, LPAR3, LPAR6, LPCAT1, LPCAT3, LPO, LPXN, LRAT, LRFN4, LRP1, LRRC15, LRRC17, LRRC27, LRRC38, LRRC8A, LRRC8C, LRRFIP2, LSAMP, LSS, LTBP3, LTBP4, LTBR, LURAP1L, LYPD1, LYPD5, LYRM9, LYSMD2, LZTS2, MACROD1, MAD1L1, MAD2L1, MAD2L2, MAEA, MAF1, MAFF, MAGEA1, MAGEA4, MAGEA6, MAGEB17, MAK, MAML2, MAN2B1, MAP1LC3A, MAP1LC3B, MAP1S, MAP2K1, MAP2K3, MAP2K5, MAP3K14, MAP3K3, MAP3K7CL, MAP4K4, MAP4K5, MAPK7, MAPK8IP3, MAPKAPK5, MAPRE3, MARCHF5, MARCO, MARK4, MAST1, MASTL, MATCAP1, MB21D2, MBD1, MBD3, MBOAT1, MBOAT2, MBTPS1, MCAM, MCL1, MCM10, MCM3, MCM4, MCM5, MCM6, MCM7, MCRIP2, MCTP1, MCU, MCUB, MCUR1, MDC1, MDGA1, MDM2, ME1, MECOM, MED1, MED17, MED19, MED23, MED24, MED26, MEGF6, MEIS1, MEIS2, MELK, MELTF, METTL21A, METTL23, METTL5, MFAP3, MICU2, MID1, MIEN1, MINDY2, MIS18A, MIS18BP1, MKI67, MKRN1, MLF1, MLH1, MMAB, MMS22L, MND1, MOB2, MOCS1, MORN4, MOSMO, MOV10, MPDU1, MPLKIP, MPP4, MPZL1, MPZL3, MRFAP1, MRGPRX3, MRPL12, MRPL41, MRPS26, MRPS27, MRPS6, MRTO4, MSL1, MSRB1, MT-ATP6, MT-ATP8, MT-CO1, MT-CO2, MT-CYB, MT-ND2, MT-ND3, MT-ND4, MT-ND4L, MT-ND5, MT-ND6, MT1X, MTA1, MTAP, MTCH1, MTFR2, MTHFD1, MTMR14, MTPAP, MTRF1L, MXI1, MYBL2, MYBPC2, MYD88, MYEOV, MYH10, MYH11, MYH9, MYL12A, MYL9, MYO18A, MYO9A, MYOM3, N4BP3, NAA38, NAA40, NAB2, NAGPA, NARF, NARS2, NASP, NAT1, NAT16, NAV2, NBPF14, NCAPD2, NCAPD3, NCAPG, NCAPG2, NCAPH, NCAPH2, NCBP2AS2, NCEH1, NCOA4, NCOR1, NDC80, NDE1, NDFIP1, NDRG1, NDRG2, NDUFAF6, NDUFAF8, NDUFS1, NEIL3, NEK2, NEK6, NEK9, NELFCD, NELL2, NENF, NF2, NFIL3, NFKBIA, NFKBIL1, NFKBIZ, NFRKB, NFXL1, NGLY1, NGRN, NHERF1, NICOL1, NINJ1, NIPA1, NIPA2, NIPAL3, NIPSNAP2, NLE1, NLK, NLN, NLRP1, NMI, NMRK1, NMT1, NMU, NOA1, NOL3, NOL4L, NOL6, NOL7, NOL9, NONO, NOP53, NOTCH1, NPC2, NPDC1, NPHP1, NPHP3, NPTN, NR1D1, NR2F6, NR3C1, NR4A2, NRBP2, NRDE2, NRF1, NRIP1, NRM, NRN1, NRP1, NSD1, NSMCE4A, NSMF, NSUN2, NT5C, NT5DC2, NTF3, NTM, NTN4, NUAK2, NUCB2, NUCKS1, NUCLEOLIN, NUDT1, NUDT14, NUDT16, NUDT17, NUDT19, NUDT3, NUDT7, NUDT8, NUF2, NUP188, NUP205, NUP62, NUP93, NUSAP1, NVL, NXPE2, OCEL1, OGDH, OGDHL, OIP5, OPLAH, OPN1SW, OR51B4, ORAI2, ORC1, ORC6, OSBPL6, OSCAR, OSGEP, OSMR, OSTM1, OXLD1, P2RX4, P3H1, P3H4, P4HA1, P4HA2, P4HTM, PABPC4, PABPN1, PADI3, PAGR1, PAIP1, PAK4, PALB2, PAM, PAQR5, PARP1, PARP10, PARP12, PARP6, PARPBP, PARVB, PBK, PC, PCBP1, PCBP3, PCCB, PCDH9, PCDHB13, PCDHB14, PCDHB15, PCDHB16, PCDHB2, PCGF5, PCK2, PCLAF, PCNT, PCOLCE, PCOLCE2, PCSK1, PCSK9, PCYOX1L, PDAP1, PDCD2, PDE2A, PDE4A, PDE4DIP, PDGFRB, PDK1, PDK3, PDLIM5, PDP2, PDS5A, PDZD2, PEAR1, PEG10, PELI3, PER1, PER3, PERP, PEX7, PFAS, PFKFB2, PFKM, PGAM5, PGF, PGK1, PGS1, PHACTR1, PHACTR2, PHB2, PHETA1, PHF1, PHF10, PHF19, PHF7, PHGDH, PHKB, PHLDA2, PHLDB1, PHLDB2, PHLDB3, PHRF1, PI3, PI4KA, PIAS4, PIF1, PIGH, PIGZ, PIK3R4, PIM1, PIMREG, PIN1, PIP5K1A, PITHD1, PITX1, PITX2, PKD1, PKIG, PLA2G12A, PLAAT1, PLAGL1, PLAT, PLCB4, PLD5, PLEKHA7, PLEKHF1, PLEKHF2, PLEKHM3, PLIN2, PLK1, PLK4, PLOD2, PLPP3, PLPP5, PLPP6, PLXNA2, PMP22, PNCK, PNMA1, PNPLA2, PNPO, PNRC1, POC1A, POC1B, POFUT2, POFUT3, POFUT4, POGLUT2, POGZ, POLA1, POLA2, POLD1, POLE, POLG, POLH, POLI, POLQ, POLR1A, POLR1G, POLR3B, POLR3GL, POLRMT, POMK, POMT1, POP1, POPDC3, POU2F2, PPARA, PPARGC1B, PPCS, PPDPF, PPFIA4, PPIA, PPIF, PPIL2, PPIP5K2, PPM1D, PPM1F, PPM1G, PPM1J, PPM1K, PPP1R10, PPP1R13L, PPP1R15A, PPP1R15B, PPP1R21, PPP1R26, PPP1R3E, PPP1R9B, PPP2CA, PPP2R2C, PPP2R3C, PPP4C, PPP4R1, PPP5C, PPP6R2, PQBP1, PRC1, PREB, PRELID1, PRELID2, PREP, PRICKLE2, PRIM1, PRIM2, PRKAG2, PRKCI, PRKG1, PRMT6, PRNP, PROS1, PRPF19, PRPF8, PRPSAP1, PRR11, PRR19, PRR7, PRSS2, PSAP, PSAT1, PSMB4, PSMB9, PSMC3, PSMC3IP, PSMD11, PSMD3, PSMG3, PSPC1, PSRC1, PTBP1, PTGFR, PTGFRN, PTGIR, PTP4A3, PTPMT1, PTPN21, PTPRE, PTPRK, PTPRM, PTPRN, PTPRR, PTTG1, PUSL1, PVR, PXYLP1, QDPR, R3HDM4, RAB10, RAB11A, RAB11B, RAB20, RAB2A, RAB32, RAB36, RAB6B, RABGGTB, RABL2A, RABL3, RAC1, RAC3, RACGAP1, RAD51AP1, RAD51D, RAD54B, RAD54L, RALGAPA1, RALGDS, RALY, RANBP10, RANGAP1, RAP1B, RASA2, RASSF4, RASSF7, RBBP6, RBCK1, RBM10, RBM12B, RBM17, RBM3, RBM42, RBMS2, RBMS3, RC3H1, RCAN3, RCC1, RCC2, RCE1, RCN1, RCN2, RDM1, RECQL4, REEP2, REEP3, REEP4, REEP6, RELL1, RELL2, RELT, REX1BD, REXO5, RFC2, RFC3, RFK, RFLNB, RFWD3, RFX5, RFX8, RFXANK, RGMB, RGPD8, RGS17, RGS9, RHBDD2, RHEBL1, RHNO1, RHOB, RHOBTB2, RIMS2, RIN1, RING1, RITA1, RMC1, RMI1, RMND5A, RNASET2, RND3, RNF10, RNF103, RNF11, RNF122, RNF123, RNF126, RNF128, RNF130, RNF135, RNF141, RNF144A, RNF144B, RNF149, RNF166, RNF2, RNF215, RNF24, RNF26, RNF40, RNF44, RNFT2, ROBO1, ROBO4, ROPN1L, RORA, RP9, RPL7L1, RPN2, RPP14, RPS6KA4, RPS6KA5, RPSA, RPSA2, RPUSD1, RPUSD2, RRAGA, RRM1, RRM2, RRP1, RRP12, RSPH3, RSPO3, RTKN2, RTL8B, RTL8C, RTN4IP1, RTN4RL2, RUBCN, RUNDC1, RUSC2, RWDD2B, RYBP, SAA1, SAMHD1, SAMTOR, SAP30L, SAT1, SATB1, SAXO2, SAXO4, SBSN, SCAF4, SCAI, SCAP, SCARA5, SCARB1, SCARB2, SCCPDH, SCFD2, SCLT1, SDC1, SDCBP, SDF4, SDHAF1, SDHAF4, SEC14L1, SEC14L2, SEC16A, SEC24B, SEC61G, SELENOI, SELPLG, SEMA4B, SEMA5A, SEMA7A, SENP2, SEPHS1, SERP1, SERPINE2, SESN1, SETD6, SETD7, SF3A2, SFN, SFR1, SFSWAP, SFT2D2, SFXN2, SFXN5, SGMS1, SGO1, SGO2, SGPL1, SH2B1, SH3GLB1, SH3PXD2B, SH3YL1, SHARPIN, SHC4, SHCBP1, SHFL, SHISA4, SHMT1, SHMT2, SHOX2, SIAE, SIAH2, SIGLEC14, SIGLEC15, SIRT3, SIRT6, SIVA1, SKA1, SKA2, SKA3, SKIC3, SKP2, SLAMF7, SLAMF9, SLBP, SLC10A7, SLC1A5, SLC22A15, SLC22A23, SLC25A12, SLC25A20, SLC25A22, SLC26A4, SLC27A1, SLC2A1, SLC2A3, SLC2A6, SLC30A3, SLC33A2, SLC35A1, SLC35A3, SLC35F6, SLC36A4, SLC37A4, SLC38A12, SLC39A10, SLC39A3, SLC39A9, SLC41A1, SLC44A1, SLC44A2, SLC45A1, SLC46A3, SLC4A7, SLC5A3, SLC5A6, SLC66A3, SLC7A1, SLC7A5, SLC7A6OS, SLC9B2, SLCO4A1, SLFN11, SLMAP, SMAP1, SMARCA4, SMARCD1, SMC1A, SMIM14, SMIM19, SMIM20, SMIM26, SMIM3, SMOX, SMPD2, SMPD4, SMYD2, SNAI2, SNAP29, SNAPC2, SNAPC3, SNCG, SNRPN, SNX10, SNX27, SNX3, SNX33, SOCS2, SOCS6, SOD2, SORBS1, SORBS3, SORD, SORT1, SP140, SP4, SPACA9, SPAG16, SPAG5, SPANXN4, SPARC, SPATA17, SPATA2L, SPATA7, SPC24, SPC25, SPDL1, SPDYE3, SPECC1, SPEG, SPG21, SPINK1, SPIRE1, SPOCD1, SPOCK1, SPON1, SPON2, SPPL2A, SPPL2B, SPR, SPRING1, SPRY2, SPRYD3, SPTAN1, SRD5A1, SRD5A3, SREBF2, SRRT, SRSF11, SRSF2, SRSF3, SRSF6, SRSF9, SSX1, ST3GAL3, ST3GAL4, ST3GAL6, STARD8, STC1, STC2, STIL, STK11, STK11IP, STK17A, STK32C, STRADB, STRN, STX3, STX6, STXBP1, STXBP6, SUFU, SUOX, SUPT6H, SURF1, SURF6, SUSD5, SUV39H1, SV2A, SVBP, SYNE1, SYNGAP1, SYT1, SYT11, SYT17, SYT7, SZRD1, TAF10, TAF12, TAF1C, TAF1D, TAF4, TAF8, TAGLN, TARS1, TBC1D16, TBC1D17, TBC1D19, TBC1D2, TBC1D22A, TBC1D7, TBCB, TBL1XR1, TBX3, TCAF1, TCEAL9, TCF19, TCF4, TCF7L2, TCN2, TCP11L1, TCTA, TECPR1, TECPR2, TEDC2, TENT4A, TERF2IP, TEX19, TEX30, TFF2, TFG, TFRC, TGFB1, TGFB2, TGFB3, TGFBI, TGFBR2, TGIF1, TGIF2, TGM2, THAP2, THAP8, THBS1, THEM6, THG1L, THNSL1, THOC5, THPO, THRAP3, THY1, TIAM1, TICRR, TIGD6, TIGD7, TIMELESS, TIMP1, TK1, TLCD3A, TLE1, TLE4, TLR4, TM4SF19, TMCO6, TMED7, TMEM109, TMEM115, TMEM116, TMEM117, TMEM123, TMEM132A, TMEM132B, TMEM134, TMEM147, TMEM150A, TMEM156, TMEM158, TMEM160, TMEM165, TMEM171, TMEM225B, TMEM243, TMEM254, TMEM255B, TMEM258, TMEM259, TMEM44, TMEM54, TMEM59L, TMEM87B, TMEM91, TMEM97, TMEM98, TMOD1, TMPPE, TMPRSS3, TNFAIP2, TNFRSF10C, TNFRSF11B, TNFRSF14, TNFRSF21, TNKS, TNS2, TNS3, TOE1, TOLLIP, TOM1L2, TOP2A, TOP6BL, TOR1AIP2, TOR1B, TP53, TP53BP2, TP53I11, TP53I13, TP53I3, TP53RK, TPBG, TPD52, TPM1, TPP1, TPPP, TPRG1L, TPRN, TPX2, TRABD, TRADD, TRAF4, TRAF5, TRAK2, TRAM1, TRAP1, TRAPPC6A, TREM1, TRIB1, TRIB3, TRIM2, TRIM27, TRIM4, TRIM62, TRIM8, TRIM9, TRIML2, TRIP10, TRMT1L, TRMT2B, TRMT6, TROAP, TRPM2, TRPM4, TSC22D1, TSC22D3, TSC22D4, TSEN34, TSEN54, TSKU, TSPAN3, TSR3, TSSC4, TTC21A, TTC3, TTC32, TTC9C, TTF2, TTI1, TTK, TTLL1, TUBA1B, TUBA1C, TUBA3C, TUBA3E, TUBA4A, TUBB4B, TUBGCP4, TUSC2, TWF1, TXLNA, TXNDC16, TXNIP, TXNRD1, TXNRD2, TXNRD3, TYK2, TYMS, UBA2, UBA5, UBA6, UBAC1, UBALD1, UBAP1L, UBE2C, UBE2D1, UBE2D2, UBE2E1, UBE2E2, UBE2J2, UBE2L6, UBE2Q2, UBE2R2, UBE2T, UBE2Z, UBE3A, UBE4B, UBN2, UBR7, UCK2, UCN, UGGT1, UHRF1, UHRF2, ULK2, UNC119, UNC13D, UPF3B, UQCC3, URB1, USF3, USP12, USP2, USP21, USP22, USP40, USP48, USP5, UTP14A, UTP20, UTRN, VAMP1, VAMP2, VANGL2, VAT1, VAT1L, VCL, VCPKMT, VDR, VEGFA, VIM, VKORC1, VLDLR, VNN2, VPS33A, VPS35L, VPS37C, VPS50, VPS51, VPS9D1, VSIG10, VSTM1, VWA7, VXN, WASF1, WASHC3, WDFY2, WDHD1, WDR19, WDR4, WDR47, WDR5, WDR54, WDR6, WDR62, WDR76, WDR77, WDR82, WIPI1, WNT3, WSB1, WWOX, WWTR1, XBP1, XKR8, XPO7, XRCC2, YBEY, YEATS2, YTHDC1, ZBED6, ZBED8, ZBTB1, ZBTB40, ZBTB45, ZC3H11D, ZC3H6, ZC3H8, ZDHHC12, ZDHHC23, ZDHHC24, ZDHHC3, ZDHHC8, ZFAND2A, ZFHX4, ZFP36L2, ZFP62, ZFP90, ZFPM2, ZFYVE28, ZHX2, ZKSCAN8, ZMAT1, ZMYND8, ZNF100, ZNF107, ZNF124, ZNF132, ZNF138, ZNF160, ZNF174, ZNF180, ZNF23, ZNF248, ZNF250, ZNF251, ZNF281, ZNF283, ZNF284, ZNF287, ZNF292, ZNF302, ZNF316, ZNF333, ZNF354A, ZNF354B, ZNF385B, ZNF414, ZNF43, ZNF45, ZNF511, ZNF529, ZNF556, ZNF560, ZNF568, ZNF57, ZNF574, ZNF580, ZNF587B, ZNF672, ZNF692, ZNF71, ZNF714, ZNF771, ZNF772, ZNF783, ZNF800, ZNF805, ZNF83, ZNF84, ZNF841, ZNF883, ZNF92, ZP1, ZPR1, ZSWIM3, ZSWIM6, ZWINT, ZYX

Column: 12967_2024_5211_MOESM4_ESM.xlsx-K_Overlap_genes_and_proteins-Table_S2_Regulated_genes_between_scaffold-cultured_and_monolayer-cultured_cells
Genes (39): ACAA1, ACTN1, ADSL, AFDN, AMPD3, AP1B1, AP2A1, BTAF1, CDC42EP1, CHPF2, CMPK2, CRYL1, CTPS1, DDAH1, EFEMP1, ENO2, GCLM, GDAP1, GMDS, KRT10, KRT80, LARS2, LBR, MAP2K3, MCAM, MID1, MYH9, NSUN2, PFAS, PGK1, PSAT1, RASA2, RRP1, SLC25A22, SLC7A5, SPPL2A, TFRC, VAMP2, VCL

Column: 12967_2024_5211_MOESM5_ESM.xlsx-A_FUS-DDIT3_vs_both_controls-Table_S3_Regulated_genes_between_scaffold-cultured_HT1080_FUS_DDIT3-eGFP_cells_and_control_cell_lines
Genes (633): ABCB9, ABCC4, ABHD17C, ABI3BP, ABLIM1, ACVR1C, ACY1, ADA, ADAM12, ADAM19, ADAM9, ADARB2, ADD3, ADGRD1, ADGRE1, ADGRL2, ADGRL4, ADTRP, AFF3, AIM2, AJAP1, AJUBA, AK4, AKAP6, AKNAD1, ALCAM, ALDH1L2, ALDH2, ALDH5A1, ALPK1, ALPK2, AMIGO2, AMPH, ANK2, ANKRD10, ANOS1, AP3S1, ARG2, ARHGAP18, ARHGAP22, ARHGAP31, ARHGAP4, ARL4A, ARLN, ARMCX2, ASAP3, ASRGL1, ASTN1, ATP10D, AXDND1, B3GALT5, B3GNT9, BACH1, BAIAP2, BCAP29, BCL11B, BDH1, BDNF, BEX2, BMPR1B, BRF2, C1GALT1C1L, C1QTNF6, C1R, C6orf141, CACNA1A, CADPS2, CALHM5, CAMK2D, CAMK4, CAP2, CARD16, CASP1, CBLB, CCDC148, CCDC169, CCDC80, CCL5, CCND2, CCND3, CCR1, CD274, CD33, CD7, CDC42EP3, CDCA7L, CDH11, CDH3, CDH4, CDKN2C, CELF2, CENPV, CERS4, CFAP300, CFAP57, CFAP96, CHAC1, CHRNA9, CHST15, CHST2, CIITA, CIT, CITED2, CKB, CLEC2B, CLMB, CLYBL, COBLL1, COL17A1, COL4A6, COLGALT2, COMMD10, COTL1, CPA4, CPEB1, CPED1, CPNE5, CPVL, CREB3L2, CREM, CRHBP, CRIP2, CSF2RA, CSMD2, CTNNA2, CTSH, CTSO, CTSV, CXXC4, CYP2S1, CYP3A5, DAB2, DAPK1, DCBLD1, DCLK1, DCUN1D5, DDR2, DDX43, DENND2A, DEPDC7, DEPP1, DFFA, DGKA, DIPK1A, DKK3, DLL3, DMKN, DNAJB9, DNAJC3, DNMT3B, DPP3, DPYD, DSE, DSEL, ECM1, EDNRA, EFNA5, EGR1, ELMOD1, ENPP4, EPB41L1, EPHB1, EPOR, ERBB3, ERC2, ERI1, ERO1A, ESRRA, ETV1, EVI2B, EXPH5, FABP4, FABP6, FAHD2B, FAIM, FAM114A1, FAM13A, FAM20C, FAR2, FAT4, FAXDC2, FBXO44, FCHSD1, FCRLB, FDX1, FEZ1, FEZ2, FGF12, FGF5, FGFR4, FICD, FILIP1, FLRT2, FLT1, FN1, FRMD4B, FRMD6, FST, FSTL1, FTCDNL1, FUCA2, FXYD5, FZD8, GABRA4, GABRA5, GABRG3, GAGE1, GALNT15, GBE1, GBP2, GCA, GCLM, GCNT3, GFPT2, GJA1, GJB2, GK, GLB1L3, GLDC, GLT8D1, GLTP, GMFG, GNG11, GNGT2, GPD1L, GPR87, GPRC5C, GRAMD1B, GRAMD2B, GRHL1, GSPT2, H2AJ, H2BC21, H2BC5, H2BC8, HAS2, HBE1, HBEGF, HCFC2, HDAC11, HERPUD1, HFE, HHEX, HHIP, HKDC1, HLA-B, HLA-C, HLA-DMB, HLA-DOA, HLA-DPB1, HLA-DRB5, HLA-F, HOOK3, HOXB13, HPS3, HPSE, HRH2, HS6ST3, HSD17B6, HSD3B7, HSPA12A, HSPE1, IAH1, ID4, IFFO1, IFTAP, IGF2BP3, IL13RA2, IL18R1, IL23R, ILDR2, INPP1, IRS1, ISG20, ITGA4, KALRN, KAZN, KCNJ15, KCNK1, KCNN3, KCTD11, KIF26B, KIRREL1, KIRREL3, KLHDC8B, KLRG1, KRT17, KRT7, KRT81, KRT83, KRT86, KYNU, LAIR2, LAMA3, LAMA4, LAMB2, LAMB3, LCE1F, LGR4, LHX6, LIFR, LIMS1, LIPH, LOXL3, LRP1, LRP12, LRP5, LYRM7, MAGEA4, MAOA, MAP3K7CL, MAPK13, MARCO, MBNL2, MCTP2, MDGA2, MECOM, MED12L, MFSD1, MGAT1, MGLL, MID2, MLPH, MME, MMP14, MMP19, MOB3B, MOXD1, MPP7, MPZL2, MSRB3, MT1G, MTDH, MTMR1, MTMR11, MTURN, MUC13, MYH10, MYO7B, NAMPT, NAP1L3, NARS2, NAV2, NBPF10, NCALD, NCBP1, NCKAP5, NECTIN4, NFIA, NFKBIZ, NHSL2, NIPAL2, NMB, NME3, NNMT, NOL3, NPR3, NR2F1, NRP2, NRXN3, NSUN5, NT5E, NTNG1, NTRK1, NUCB2, NUP210, OCLN, OGDHL, OR51B5, ORAI3, OXCT1, OXR1, PAEP, PAG1, PAIP2B, PALMD, PANK1, PAPPA2, PAPSS2, PARD6B, PCBD1, PCOLCE2, PCSK1, PDCD2L, PDE7A, PDGFC, PDGFRB, PDIK1L, PDLIM1, PDLIM3, PDLIM5, PDXDC1, PDZD2, PELI2, PEX11A, PEX5L, PFKFB2, PHF11, PHGDH, PHLDB2, PITPNC1, PKIA, PLAG1, PLAT, PLCG2, PLEK2, PLEKHA7, PLOD2, PLPP3, PLPP5, PLS1, PM20D2, POGLUT2, POLR3K, POMT1, POU2F2, PPARGC1B, PPM1H, PPP1R9A, PRKAG2, PRMT3, PRR5L, PRSS2, PRSS3, PSG1, PTGES, PTGR1, PTPMT1, PTPN12, PTPRE, PTPRR, PTPRS, RAB3IL1, RAET1E, RASSF2, RASSF5, RBCK1, RBMS3, RBPMS2, REC8, RFPL4AL1, RFX8, RGS2, RHBDD1, RIMKLA, RIPK2, RNASE1, RNF144B, ROBO1, RPP40, RPS10, RPS4Y1, RPS6KA2, RRBP1, S100A11, S100A6, SACK1A, SAMD12, SAMD3, SAMD9, SAP30, SCAND3, SCARA5, SCML2, SCN9A, SDC2, SDCCAG8, SEC24D, SELENOH, SELENOM, SEMA3C, SEMA4G, SEMA6A, SEPTIN6, SERPINB8, SERPINF1, SERTAD1, SESTD1, SFN, SFR1, SFRP1, SGCE, SH2D2A, SH3GL2, SHC4, SHF, SHOX2, SIRPB1, SIRPG, SLC25A23, SLC25A27, SLC26A4, SLC35F2, SLC37A1, SLC38A1, SLC41A2, SLC44A2, SLC45A3, SLC7A2, SLC8A1, SMAD1, SMIM14, SNAI2, SNRNP25, SNX10, SNX21, SNX7, SNX9, SORBS1, SORBS2, SORL1, SOX4, SOX6, SPAG4, SPINT2, SPON1, SPON2, SPTLC3, SQOR, SRD5A3, SSBP2, STEAP1, STK32B, STX11, SUN2, SUSD5, SYNE1, SYNGR1, SYT1, SYT11, SYT9, SYTL3, TADA2B, TANC2, TAOK2, TAOK3, TBL1X, TBX15, TCEAL9, TCF4, TEX19, TEX29, TFPI, TGFB1I1, THPO, TIAM1, TLN1, TMC6, TMCC3, TMEM107, TMEM131L, TMEM132B, TMEM171, TMEM177, TMEM214, TMEM216, TMEM263, TMEM45A, TMEM47, TMEM86A, TMEM92, TMEM98, TMSB4X, TMX4, TNFRSF19, TNFRSF8, TNFSF13B, TNFSF15, TNFSF8, TNS3, TP53I11, TRAM1, TREM1, TRIM59, TRIML2, TRIQK, TRPS1, TSC22D3, TST, TTYH2, TUBB4A, TUNAR, TXNRD1, UBE2E3, UBR7, UQCC1, USP43, VANGL2, VCX, VCX3B, VEGFC, VILL, VSIR, VSTM1, VWA5A, WDR12, WDR24, WNT5A, WSB2, WSCD1, WWC3, XBP1, ZC2HC1A, ZDHHC14, ZDHHC23, ZEB2, ZFHX4, ZFP62, ZFY, ZNF22, ZNF23, ZNF280A, ZNF320, ZNF347, ZNF385A, ZNF385B, ZNF391, ZNF470, ZNF474, ZNF480, ZNF488, ZNF516, ZNF521, ZNF57, ZNF600, ZNF662, ZNF667, ZNF699, ZNF704, ZNF808, ZNF816, ZNF880, ZNF91
